Paper: PMC11300464
Source: Rummagene, which extracts columns of genes from supplementary tables. Genes are given as human symbols even where the study used another organism, and not in the table's order.

Column: 41420_2024_Article_2126.nxml-Table_1-Enzymes
Genes (11): CPT1A PPARA SCD ACSL3 CPT1C SREBF1 CD36 FASN FABP5 ELOVL5 ACLY
